Gene lists read by software from the paper's tables and supplementary files (Rummagene). Names were converted to human gene symbols, whatever the organism studied; row order is not kept.

Genes (233): AGRN, CYP21A2, KPNA5, SOS1, KHDRBS3, CCL26, NR0B1, SCUBE1, NCAPG2, ATPAF1, HTR2A, IFT122, CXADR, TP73, PTPN11, E2F6, NF2, MPDU1, CBLC, HSPA1B, AMACR, CCN2, PSMB6, RMP64, H2AZ2, FAM20B, PRKAR2B, ATP6V0A4, FOXO1, ROR1, CERS1, SEMA5A, UHMK1, FRS2, WNT3A, CALML6, ITM2C, EXOSC9, CNOT4, KCNE4, MRPL34, PDPK1, AKT2, LRRK1, TBX2, TRIM5, SNX10, CSRNP3, SLC8A1, GLRB, PPAN, ATRN, LMAN2, DMD, ANAPC2, TSPYL5, OR9I1, DLX5, AGR2, TMEM138, INO80, PPP3CB, ACAD9, NEDD4, MUC5B, HNF4A, NR2E3, POLD4, IKZF4, SOX17, STK25, SPPL2B, IRAK1, MICU2, MRPL13, AGL, ECE2, EIF2S2, NDUFS5, SLC35B3, MAP2K5, MBD5, COBLL1, HOXA10, PAFAH1B1, CYP17A1, HTATIP2, KCNJ2, IL20RB, TTLL3, TULP3, NKX3-1, ALDOB, ADRM1, MYC, TSPAN12, NR5A1, NFE2L1, TLX3, CYB5R4, WFDC1, FOXM1, ZNF699, PAIP2, TLL2, FGF16, ATG7, SFPQ, DEFB131A, RAD50, GHRL, OR4Q2, WDR1, PDGFRA, UBE2I, MARK2, HLA-DRB4, HRC, CDC25B, USP48, CD109, ADAM22, AMPH, CDC7, HLA-E, PAFAH1B2, COL6A1, HTR7, PARP3, ENPP4, CNGB1, MSX2, BAK1, SLC39A3, ZNF114, TMEM259, ARHGAP44, BRSK2, RIPK2, SERPINH1, MIEF1, SCT, VANGL2, SORD, RAC2, PRC1, NTRK2, BTRC, MSH6, TGFBR2, INSR, TRIM56, S1PR1, ENOX2, PDK4, RPS6KB1, TOP3A, GBF1, SPATA31E1, MID1, TPX2, LIME1, TNFRSF6B, USP19, POLR2D, HEYL, VAX2, UQCRQ, CXCL9, PIGK, KCNMB2, TRIOBP, UBE2Q1, CAV3, MAPK8IP1, H4C2, SLC9A3, XYLB, SLC26A11, HLA-B, ST8SIA4, PAICS, NBN, GSK3B, TBCK, FOXP2, MAP3K3, TRAK1, RPL12, RAD51D, RAG1, STRN3, EP300, RBX1, CD79A, GABRA5, ELANE, PRPF4, VAMP5, CCL3L3, DIS3, PTCH1, SLC44A5, SEC24A, CTNND1, TAOK3, TRPC7, MILR1, TGFBR3, ENPP3, EFNB2, SNAP29, KLHL22, NKIRAS1, ODAD3, GABRQ, DDX20, SNX4, PRDM14, UNC5CL, ANKIB1, CCR7, CBFA2T2, BARD1, SPHK1, OR2C1, MAP3K7, CAPN3, DNMT3A, PGS1, CREB3, STAT2, GLP2R
Column: pone.0200003.s006.txt--Unnamed_650

Genes (231): INPP5E, NUBP1, ATRX, VEGFC, LACRT, ETV4, EPB41L3, RS1, ABCD2, ENO1, PPP1R1B, PPIH, CCL5, CTNNBL1, ARHGAP23, HSPA8, PVALB, RABEP1, GNAT3, PPP1CA, GRN, ATP6V1E2, GADD45B, RAF1, MADD, LEPR, GTF2H2, RGS16, BUB1B, RNASE9, HPCA, MYH7, ZNF480, PAK5, KLHL32, PAK4, SALL4, MED16, ID2, GPR22, LDHB, CHMP7, NEU4, TCIRG1, FAP, ANKRD49, RAP1GAP2, BCL10, ATP6V1C2, ANK1, CC2D2A, TSPAN10, ENPP1, PVR, NGF, MRPL23, SLC25A21, TEKT1, SLC2A4, NR1H3, RNF5, TC2N, LRP6, SPINK1, RARG, ARHGAP6, ATP5MC1, CALHM4, CST8, OMG, SLC4A2, MYB, CAV1, MRPS33, GALR1, FGF12, STK10, NR3C1, AP1M2, USP9X, FXYD3, WNT9B, DCAF12, MAP2K7, NMRK1, RNF212, PGLYRP3, GPHRA, CRYBB2, GLB1, ANGPT1, SIAH1, OPN1SW, MMP2, RNF43, RBMX, SLC8A2, OR3A3, SIX2, SH3RF1, SNCA, RRAS, EPS8L1, CCL11, GDA, OR8D1, XCL1, CHRFAM7A, ATG4A, ADCK5, COG4, NASP, PDPN, ACSL1, SYF2, PPT1, RHCE, GLB1L3, ABCG1, FCGRT, ACTN2, GML, PTK6, CBS, PLCG1, N4BP2L2, SUCLA2, PCID2, CRCP, TYMS, ADGRB1, NRF1, TNFRSF10A, SOCS1, ACAT1, PRSS48, NEFH, CAPN3, OR52J3, RPL27, TEK, SMYD1, BPIFA1, CLEC6A, OMA1, FCGR2A, CEP57L1, MAS1, CLDN18, RPS14, CPLX2, SLC25A5, ST3GAL2, ARF4, PRKCA, IRAK1, DMRT1, TNFRSF12A, KLF10, CCNB2, DLG2, HIC1, NFATC4, ATG3, RAI1, EDEM3, MINK1, APOA1, GBP5, PIM1, VTI1A, IL1B, ABCF1, L1CAM, ESRRA, RBM15, AIFM2, ZDHHC8, DOP1B, ATG7, GTSE1, NPS, RAB22A, INSR, TST, SRI, REEP1, LBP, ADCY1, PROX1, CLASP1, MYC, PRCC, CADM2, RAPGEF2, TIRAP, NUP50, SPPL2B, APOD, RHEB, APLP1, GSPT2, SPTAN1, UBIAD1, KLF3, RPS6KA2, ULK4, FASLG, CDK16, IRAK2, GRHL3, GATA2, KIF13A, IDO1, ADAR, GPR176, NTN1, ZFAND2A, SLC34A2, MRGBP, FOXC1, SCTR, EXOSC3, SYNDIG1, SUV39H1, RTN4RL1, SLC7A9, AIMP1, H4C6, GDF2, ASS1
Column: pone.0200003.s006.txt--Unnamed_651

Genes (235): STMN4, FOXP1, SLC17A9, OR8G3, CLDN1, SIRT4, SNX22, HMGCR, OR10C1, BCL10, FANCI, HRH2, PTPRN, SPPL2A, PKHD1, CREB3L1, TNFSF12, DMRTB1, DLG5, ARHGEF37, NR2E3, CTSH, GEMIN8, NR2F2, LSM1, CCN5, PIK3R4, BCR, OR2T27, CDH2, CUX1, RPL34, INPP5B, HNRNPK, SHARPIN, ACVR2B, MYDGF, RBM26, GLP1R, SCRT2, STOML2, OR5AU1, TLR4, SCAMP1, ABCG1, MRPS33, PRDX4, TEKT5, GJA1, SORL1, PPIL6, SPIN2A, FAM13A, ANK1, EIF2AK3, VCAM1, BMPR2, ALDH1L1, ENTPD5, IFT81, BLK, GPX1, GOT2, P2RX2, TLR9, B9D2, PRKCB, CRBN, MAP3K3, TNFSF4, AHI1, CAMK2D, SLC22A6, ACAN, SPEF2, KLF16, RAB35, ADAM17, TNFSF11, CRISP3, SPAG5, IL33, TCP1, EPHA5, RNF40, GPM6B, HNF4A, ATP6V0B, BCL2L10, C1GALT1C1, NODAL, SLC17A4, CACUL1, S100A2, SLC24A3, EIF2S3, SSNA1, FGF13, NLRP6, CFHR4, BLTP3A, FLT1, GLMN, TUT1, FRS2, BLM, BGN, FXN, ELL3, CSK, ERBB2, SPTBN5, RORC, SPG11, RAB33B, HMOX1, GNPAT, F11R, EXD1, PAQR5, CCL5, HAO1, RAB4A, METRN, FBXL22, ULK1, MTRF1, RAB29, STK11, SPAST, MME, IFT172, PSMA4, FGR, AGER, PDE3B, HSP90AB1, GUCY2C, BCL2L11, ACTG1, CD1C, IFT140, NCK1, RNF20, MAP2K4, USP2, MYL2, CCDC15, UTP3, MYH4, SLC25A27, RYK, RFC3, SEC61A1, ALOX12B, EXT1, ZPR1, CLTCL1, EYA4, ULK2, H2AC11, TNFRSF9, CLTRN, WAPL, CUL3, NR4A2, DUSP6, PDPK1, ADCY9, BID, CPS1, TNFRSF14, SORD, NABP2, EXTL1, KCTD12, C5AR2, FSCN3, LEF1, PTPN22, DMBT1, NPHP3, PDE2A, RAB33A, PRKCQ, NDUFC2, IFNA13, MYLK3, DNAAF5, PRSS41, HOMEZ, NKX3-1, P2RX3, CHRNB4, CCL4L2, NUDT16, AIDA, LRRC4B, PIK3R6, SYNGAP1, GHSR, BCL2, EMB, KDM4A, SIRT2, GPR68, BMP6, SLC11A1, GHRH, MAOB, DHX38, PRKN, PLA2G1B, VPS26B, HBEGF, ARL3, PPARA, FURIN, KRT33B, DMD, ALAS2, PTGER3, DLG1, ATP1A1, TMEM120A, SLC25A13, LMO4, C6orf89, ASIC2, MEIS3, RPA2, PPIL2, SPAG16, GNG11, OGN
Column: pone.0200003.s006.txt--Unnamed_652

Genes (226): SCAMP2, MNX1, MBD3, EDEM3, P2RY12, VRK2, CHL1, LTA, DRD2, ARHGEF7, OR51A7, SNAI2, CHMP4B, COL5A3, TSPY2, DMRTA1, LPAR2, HNRNPA1, PDE6G, ETV3, SLC25A43, BDKRB1, ATG12, WASF2, OR1J4, ATOH1, ELP2, SDC1, DPYSL3, SORBS1, VEGFB, OXT, RGS3, PPM1A, MASP1, PIK3IP1, AIFM1, CHMP4C, BCL2L1, CYC1, SIAH1, ACTL6A, OTOF, YIPF5, ERCC2, PTPRK, ADGRD2, SAA1, ORC5, SPDYA, DNAI2, TUBG1, PLEKHA1, ODC1, TMED10, NOTCH1, PAFAH1B2, HNF4A, CAMK2D, KBTBD6, UFD1, IZUMO1, SHROOM4, CITED1, SOX18, UBR3, OSTM1, DENND5A, SRRT, CYB5R4, ACAD9, RTP1, UBE2B, HCN4, KAT2B, S100P, CLU, APBB1, LIPC, NDUFA9, GATA1, MAPK3, RORA, GATA3, RPE65, THBS4, MFF, RPS3, ETV4, IYD, WASHC1, PTK2B, PSME1, TBC1D10A, DYRK1B, PIEZO2, COG3, TRPV5, H2AC6, HORMAD1, TFAM, MATN2, TBX2, PSMC2, BRAF, TCTN1, ACTN4, HRC, CLTCL1, C1QTNF1, MYH8, REST, GADD45B, LRRC8A, PAQR8, ABL2, COA8, ADAM12, PPM1K, RAC1, ABCB11, TSPYL5, PPARGC1A, ALS2, HYAL3, DAD1, MAGEL2, RELN, PSRC1, SRC, CEP83, P2RX1, NOB1, SPDEF, HLA-DRB1, CEP290, SIRT2, ATP6V1G2, BCL2L12, CNGA3, RAMP3, GABBR2, WNT10B, HINT1, SGK1, PAXIP1, IGF2BP1, PREB, INPP5J, SLC13A5, RIPK1, PRKCD, DLX5, WRAP53, KLC3, RPS16, PTGS1, TLX3, APOL3, CHRNA2, AKT1, SOX9, ADGRV1, IGFBP3, UTS2R, FGFR3, RPS15, OSBPL8, UBC, PTH, EZR, GLI2, UQCRQ, ADSS1, SKAP1, CHPF, DLG2, MAP3K5, CD2BP2, ACACB, M6PR, HOXA5, ZNF473, EEF1A1, LATS2, CCL16, EIF6, HSPA5, SHH, SH3GL2, ROCK1, PIK3R2, TBC1D9B, EPS8, LDLR, ENTPD2, PKD1, CCNT1, PRR7, FTL, HLCS, RPS6KA5, GHR, NLRP3, SPINT2, ARFGAP3, DPYS, IL34, CD81, ATF3, TRIM56, ITGA5, DUT, REN, TOP1, CYP2A6, DTX3L, HERPUD1, CXCL1, DGKZ, PLA2G4A, ACACA, ACVR1C, WWC3, INHBB, ABI1
Column: pone.0200003.s006.txt--Unnamed_653

Genes (230): JAK3, PLK2, SLC22A3, LRR1, LIG1, NUS1, CRHR2, CHRNA7, RAMP3, CLCN2, TIAM1, ATP6V0E1, CYP51A1, HOXC8, B4GALT4, DNM2, CSF1R, SPRED1, GUF1, SNCA, CD81, KIF1A, CPNE6, RAB3IP, ITIH3, TIE1, SRP68, HS2ST1, NRIP3, CYTH1, NOS1, CCKAR, PIWIL3, NOD1, ATOH1, CLEC4M, RBM5, NDEL1, RHOD, DAP3, SMAGP, PKDCC, SSTR2, BAK1, BTBD7, OTOR, EFNA1, PIM1, NCOA3, CKAP2, POP5, RASA4B, PGF, DNAAF19, NDUFS2, TEX11, ARAP1, NPPC, RPL24, DEFB103A, GUCA2B, ERC2, IKZF4, CRMP1, TLR10, PHLDB1, RAPGEF2, WNT3A, TSPY8, NDFIP1, SCNN1A, ATP6V0E2, MAF1, MMP24, GABRB3, NR6A1, NEUROG1, GPC5, PIGS, CITED1, SGSM3, TINAGL1, ASTE1, H2BC17, PDHX, THNSL2, MAL, MCM8, UBC, TCTN2, FZD9, SIRT6, RAN, DDX3X, SNAP25, COX11, B3GAT3, GPD2, CGNL1, DRD3, UGT1A9, U2AF1, IL17RD, PLA2G6, CASP2, MTBP, SERPINA10, NR2F6, SRSF1, CMPK2, UBE2V1, FRMPD1, USF2, EGFR, PNPO, RNF34, NR2E1, MAPK8IP2, CCNK, LILRB3, DST, NPM1, LRP6, EREG, RPL28, GRM6, STAP1, BST2, PFN1, TP53RK, SLC8A1, SFRP1, PRMT2, SLC5A12, BRAF, BNIP3, NAA15, YTHDC2, IFNB1, RCAN1, PAQR5, DAB1, EIF2AK2, H2AZ1, RIOX1, INVS, MAPK8, KCNJ1, SHISA7, UVRAG, CLASP2, KIF14, TRAF3, RALB, CXADR, OR6T1, STAM2, PDGFRB, IFT43, KLF2, MYOZ1, PIP4K2A, MAPK1, OR6C6, IFNA10, SOX2, TULP4, GARNL3, UCN, MC1R, OR12D1, FBXL4, AUH, DCD, PGRMC2, MAD2L1, ARSB, PANK1, BCL2, NSD2, BRCC3, TRAF5, RBIS, DAPK3, NTRK3, PRTN3, ALDH8A1, NPBWR1, SLC8B1, PRKAG1, HNF1B, ST8SIA3, NR0B1, PRKCE, SHC1, CUL9, ITPKA, NINJ1, MAP2K2, RUVBL2, DDX6, RLN3, HK1, PCK1, SBDS, SLC23A2, PPP2R3C, PGAM5, SYNJ1, ABCD3, ROBO2, ITCH, HPRT1, HSPE1, JAGN1, SLC25A15, CCL19, PYDC1, ARL6IP1, HTATSF1, FERMT2, HES5, YIF1A, ZIC3, ST6GALNAC2, MAP7D3, ZBTB21, ACTB, NDNF, PPM1E
Column: pone.0200003.s006.txt--Unnamed_654

Genes (234): PRKAG2, CHMP4B, ITGB2, PTPRZ1, UBR7, PDE11A, GPX1, HAND1, TADA1, EXOG, OR5P2, DPYSL2, NUCB2, PARS2, SSRP1, RXRA, ITSN1, RPS19, MIS18A, IDI2, PPARA, FNIP1, MSH3, CD4, SPTBN1, EZH2, RHOC, HHEX, P2RX2, CTBP2, CEP63, RCC2, SPTBN2, PTPRN, ATG9A, MAGEH1, GLUD1, IL18RAP, S100A7, CHMP5, SLA2, TRDN, NTHL1, SLITRK6, CSF1R, IL10, SUV39H2, DOLK, PRKN, TXNRD1, HCK, ATRAID, ATP5F1B, CFAP54, MYOD1, ZNF473, MIF, APOA4, FJX1, HTT, PSMD11, HS3ST5, SLC25A33, HPCA, ARF6, FGA, NFKBIB, RAB3D, GRHL3, IMMP2L, COMT, MCOLN1, LRP6, WNT10B, RAB35, ZIC1, CYB5R3, HSP90B1, SLC7A2, SLC22A6, KCNH3, DUSP5, TRAT1, MGST1, KRT75, POT1, FAM13B, SOHLH2, PCSK7, AMIGO1, SEMA3E, SPIRE1, NDUFS6, SCO1, GDF3, TNFRSF10A, STBD1, PLK3, ARHGEF2, RAD1, IFT25, LSP1, AFG2A, EXOSC10, RAB1B, EPRS1, MINDY3, THRB, PTDSS2, MYB, TRIM31, GATA2, PLD6, SMYD2, AQP5, FGF17, BHMT2, SPPL2A, BRWD1, ACOT9, CRIP1, DAB2IP, OR9A2, MBD2, HSPA1A, VEGFD, OR52E5, RHOT2, ST3GAL2, LRGUK, FCER1G, CATSPER4, CPNE7, PALS1, NAA15, NPM1, TNP1, WFS1, FGR, TIMM17B, PFN1, PRKCG, SEMA5A, RPS3A, JOSD2, TBX3, VCAM1, GLO1, ATP11C, NUMBL, PDE5A, MSGN1, PIK3R6, GABBR2, RBMX, THRA, RPL8, BAX, TRIM27, RGCC, GEN1, UVRAG, MYOM1, CDK5, LRRTM3, COL1A1, WT1, RPS15, STRADB, CDA, TRAPPC9, CCL20, KNSTRN, ATP1A1, CDH26, DAPK1, LILRB2, AKAP6, SERINC5, RPS3, HOOK2, FLOT1, RPS6KB1, STK32B, RET, KAT6B, CTNNB1, BCAP31, PTK2B, RANBP2, MAPK9, PCP4, PRMT7, SHANK3, NDUFS7, MAP2K7, ELANE, AXIN2, CTSH, ZBTB46, MED9, FBXO45, GBP5, ASPM, RUFY1, DNAH2, SPHK1, ASPSCR1, TADA2A, KRTAP26-1, STK4, CATSPERD, LOXL1, EDAR, CUL2, MPLKIP, NTRK1, SLC17A8, CPS1, KCTD13, GNAT1, BMX, LIFR, CHRNG, H2AC1, EGFR, A2M, GNAS, TRAP1, IL16, HLA-C, RAPGEF2, SPPL2C, ZFYVE1
Column: pone.0200003.s006.txt--Unnamed_655

Genes (228): ERBB4, ZP3, RYR2, POF1B, PURA, RANBP1, SUV39H1, USP2, KCNJ11, RAPGEF3, DDX24, CNGB1, SLC26A2, DUT, WNK1, TRIM27, SYTL3, TNFRSF11A, NFIB, GDF2, RAI1, GOLGA7, MOCS2, NAIP, ADGRE2, CHCHD6, EIF1AD, MAP2, ZNF473, BAD, CTNNB1, ITGA9, ADPGK, HSPE1, HTR2B, OR4X2, PFKFB1, TYSND1, LIPT2, IGFBP5, USH2A, KLHL28, AMHR2, PLK5, ELFN1, HS3ST3B1, CACNA1D, SGK2, NEURL1, TCHP, BECN1, TNFRSF8, MICU2, SAP30L, RASAL2, UQCC2, TSPO, CCL21, ANPEP, REEP3, DNASE1L2, CADPS2, MRPL40, MAP2K4, SERPINA12, DCAF12, E2F7, LUM, TOPORS, PSMA1, GCK, MAD2L1BP, EHD1, ROBO1, CTTNBP2NL, COA4, FASLG, RANBP2, NCOA2, CCDC39, NSMCE3, ALKBH1, GRM4, NF2, CD70, SH2D6, SRGN, FGF10, SERPINF1, CLU, ATG12, CDK5, APC2, CHMP2A, CSNK1D, RUVBL2, MMP2, KSR1, HHAT, SLIT1, ARHGAP10, PAXIP1, EDN3, BBOF1, LAMB2, ODF1, RBMX, CENPA, RASAL1, CHMP4A, TGFBR1, ESR1, XDH, PRAMEF12, BCL2L10, DALRD3, GOLGA8A, IFNL3, CTSD, OR51B5, MID1, STRADA, CUL4A, PPIF, CAV1, SOX9, ELANE, BCAR1, SPOCK1, SELE, H2BC1, PSME1, RARRES2, PDIA2, NR4A2, AWAT2, GUK1, PXN, PRNP, NCOR1, NCKAP1L, POP1, PRDX5, MCUB, SLC6A9, SNW1, ADA, GDI1, EDNRA, G0S2, AIMP2, RPS6KA5, GCGR, BCL11A, JDP2, PPL, PRKCH, SPATA31C1, BTG1, C5AR1, BAX, FAR1, TPD52L1, CYFIP2, SWAP70, UQCRHL, SPACA7, KLF9, SLC39A7, TUT1, RNF34, TNK1, PPP1R10, S100A9, CHD2, XCL1, KCNAB2, ABCA2, FBXO8, PEX2, TNKS, ID2, DECR1, EME1, ATP6V0E1, MST1R, KCNS1, TRIP6, ADD1, FBXO3, PUM1, CCDC40, PLS1, KIAA1958, SPIC, ATXN3, TGFBR2, RELA, MKKS, ATP6V1C1, OMA1, RS1, FOXP2, MIB2, BRSK1, SH3RF3, RPS6KA3, PPP2R3C, CD160, ZNF562, SVIP, PSMB10, OR1N1, PATZ1, RPS6KB1, CDH2, ASPG, TUBD1, STING1, NBAS, GDF11, LDHA, SET, FLT3LG, APOD, PIEZO2, FOXA1, FKBP6
Column: pone.0200003.s006.txt--Unnamed_656

Genes (235): TRIAP1, LOXL3, ANXA13, PSPH, LRRC8C, PHF19, NELFE, BECN1, RPS20, PYCARD, MTHFD2L, GC, APP, NFKBIA, ID1, GRB2, OR6J1, NOC2L, EFR3A, STRADB, DUS2, DNMT3B, MIA2, MSX2, PDIK1L, NDFIP1, C1QBP, RAG1, RPS25, DPY19L2, OR5H1, RIPPLY3, TAC1, TSC1, SCD5, MTRFR, SST, CEP57L1, QRFPR, SYN1, NOS2, BOK, MAEL, CST6, ADAM10, ANAPC1, PLA2G3, C5AR1, PRKCQ, EME1, RTN4, YTHDC1, URI1, ULK1, PLA2G6, CETP, ECPAS, TAOK2, CDC42, ATF2, PSMA4, PPP5C, DST, ACTR1B, ARSD, GGT5, S1PR1, SNF8, RRP12, TMEM107, CTBP2, ATP2B4, VAMP2, TIMM9, DAAM1, PSMB8, TAF9B, SCN10A, PTPMT1, KCNMB2, HDAC1, FSCN3, ANGPT1, CAV2, SNX3, SEC22B, LILRB1, AIF1, TBX22, OGG1, LCE3A, SAE1, MED12, ANXA2, POU4F1, LHX8, CEP63, TBX6, PAGR1, PCDH1, CELSR1, TOMM6, MYH6, HSF4, MRPL45, NFKB1, S100A9, GLIPR2, WDR62, FAM20B, H2AC16, CLCN3, CSPG4, NPHS2, CAPN6, MEOX2, OR2L2, CCL25, MYLK, PTPN11, CCL3, SYNJ1, ATP6V1H, CRPPA, FBXL4, APOA2, ADD2, ARG1, GABRB2, UBL5, VRK1, SPHK1, NEFL, MYO1G, LGALS1, PAF1, PDZK1, ASPN, DAPK3, EPHA8, DAPK2, MAPK8IP3, KCNK5, TFAP2D, RSL24D1, GSTP1, PKD2L1, MKKS, BET1, SORBS1, TIAM2, ADORA2B, GABRP, RINL, RAD54L, GBX2, CEP250, EGR1, CCNF, PAQR3, ACSM3, PTCD2, TTN, DPYSL2, MYLK2, MECOM, POLR2H, GNG7, CIB1, PRKAG1, MEIS1, EFNA2, CHKA, B3GNT5, ANG, MAD2L1, SIRT1, MYO18A, HTT, SMPD4, GPRC5A, PDE3A, GNB1, CLEC4C, DNAJC3, WNT3, CAST, APOC3, CTNS, BRCA1, ANXA11, SLC37A4, SPTBN4, PDGFC, BCL3, ACE, RBBP7, SLC30A3, MYH11, SEPHS1, AGPAT2, NODAL, TNK2, TRIM59, PSMA1, IGSF9, KAT2A, RAB9A, ZBTB18, NPHP4, DHX34, SERP1, UPK3A, BNIP2, NLRP12, PRKCZ, COLEC12, HCN2, ZNF536, FOXB1, CTRB1, BNIP1, LPAR1, HECTD4, POR, IL26, ZNF746, SELP, AIFM1, DEFB4A, NKX2-3, CYLD, PLPPR2, SCFD1, MAP2K7
Column: pone.0200003.s006.txt--Unnamed_657

Genes (232): MCUB, VPS4B, IFIT1, RCC1, PPP6C, NME8, ANAPC15, CUZD1, NEK1, JAK2, FGGY, ANGPT2, MECR, KCNAB3, SRD5A3, ESPL1, MTPN, CCR2, FNDC4, SPPL3, TRIM39, GRM4, ACSL5, MFF, MAEL, RYR1, TRIM15, PRC1, TUBB3, DDC, RAB27B, FZD7, JAG1, NPM1, PPARD, NLRP3, EIF4E, TLE2, MRPL13, ABCC12, FOXA1, AHI1, EXOSC1, MLLT3, B4GALT1, MTAP, LIMD2, ARHGAP39, GPR61, CHMP3, OGT, PROM2, ATP8A1, AMZ1, TEK, PTPRC, TOM1L1, PBK, COQ3, COQ8A, DDX19A, LDHB, LATS2, CAMK4, NOTCH1, PRF1, CXCL13, UBE2QL1, PTK7, ADRA2C, MAP4K1, FCER2, CD47, P2RX3, GABARAP, BECN1, CNIH2, PPP6R1, ASIC3, NSUN5, BBS9, FCSK, WDR83, SUDS3, RAB6A, YBX3, CXCL6, LIMD1, HPDL, NCOA2, IFI16, ACTC1, POLR2C, CPT1B, AQP10, PRAMEF25, CCL7, ATP6AP2, CARTPT, TXNDC5, HMGN5, FBXO5, ERBB2, BOLA1, RALBP1, THRA, MPHOSPH10, CHDH, SUPT6H, ABR, ARHGEF4, STING1, GABARAPL2, GABRA2, OR2T4, FKBP8, TAC1, HOXA5, GNAT2, CLU, LRRK2, RPS6, ANXA3, FOS, OXCT1, DDAH2, ZGPAT, IFNA7, KLF12, TSKU, HNMT, CLN8, PLA2R1, GDNF, DTYMK, KLF7, AIFM1, KCNE2, BMP4, CCDC88C, PPP1R12A, RPSA, H4C4, ZFYVE28, MYOC, PHF19, RGS6, GNAS, ZHX2, DNAH9, BIN2, POLR2L, OR52B2, PTGER3, RASAL1, COL9A3, FIS1, CALCRL, PPP4R4, RELA, B3GNT3, AGPAT1, PRKAR1B, MRPS21, L1CAM, ADRA2B, JTB, CCNE2, MAPK1, WNT4, RDX, PDE7A, SMYD3, CCL13, PRLR, FNIP1, IST1, RNASEL, AQP8, CTSA, AVPR1A, ARL1, PDLIM5, MAGEA3, RAB8B, PLCB1, NEURL1, KLF5, MKS1, ERCC2, ZNF639, BLM, RAB10, APOA5, RGS20, SH3GL3, NEDD4L, PCNT, PASD1, ETFA, RACK1, CEP290, PTK6, MTHFD2, OLFM1, TF, CPLANE1, SPCS3, PSMC2, BUD31, ASPH, NUP155, RAP2B, CHORDC1, PANX2, CD27, KLRK1, SOX18, BRINP3, ZFP91, KIF3B, SPIRE1, DCX, TEAD1, PTAFR, SPATA24, TRIM28, FGF10, DVL2, IMMT, DDR1, TNFRSF10C
Column: pone.0200003.s006.txt--Unnamed_658

Genes (235): KCNAB1, CASQ2, CCM2L, B4GALNT4, L1CAM, TNC, DAB2IP, RELA, IFT20, TAOK2, MAGI2, LITAF, ZNRF1, RASGRP1, PDC, DIXDC1, RPS24, PPP2CA, STAM, ZNHIT1, AK7, ENTPD4, PPP1CA, SLC2A5, CREB3, GJA1, SRSF2, COQ7, SIX1, EXTL3, TIMP1, GPS2, NDUFB3, NMUR2, TRIM22, PPP4R2, LUC7L, KRTAP20-1, EFEMP1, HRAS, RPS2, NCOA2, GRM6, STRIP2, SPAST, PITRM1, CXCL11, OR4L1, LILRB4, ARFGEF1, SPR, SLC19A3, SDS, CAB39, APPL1, RAP1GAP, GPC4, DNAH11, NT5C3A, BMPR1B, DDIT4, PPIP5K1, DNAJC10, CDCA8, KIF4B, KAT6B, VEGFD, NRXN1, SLC24A4, ATP6V1H, GRIK5, FYB1, IP6K2, SLC5A7, UGT3A1, RPS4X, ANKRD27, FBXO45, CDHR3, NUCLEOLIN, PDPK1, BLM, PSMB9, FBXW7, ITGB3BP, MLXIPL, YBX3, REC8, STARD13, ST8SIA2, ARHGEF2, RAB39B, YME1L1, MYO3A, ADCY2, ABI2, MID2, PPHLN1, ADAM9, DUS3L, LRRN2, TGFBR2, ANXA2, ARHGAP35, WDR77, VPS33B, OGT, ZNF45, TOR1B, PRDX1, FITM1, SENP1, IL22RA2, GPSM2, PYDC1, KRT18, KERA, KLRC1, MAPK3, DDR2, ADGRB2, STMN4, CCL15, ELAC2, STK3, ATP8A1, NDUFA8, NDUFA10, ATP13A2, OR2A7, PTPRA, AMIGO1, NIFK, CREG1, DIS3, SYNGR3, ERBB4, OR4C6, STK11, AKR1C4, HPSE, BCL2L10, LAMP5, PIDD1, TFR2, PSME3, TOP2B, EMC4, SOX4, RNF17, TTL, SDC4, ARG2, RYK, GNAI2, HLA-DQA1, PAOX, YWHAE, NREP, GRIN1, INPP4A, EPHA5, SATB1, EEF2K, BRD2, CR1, ITPKA, COX15, NIPBL, EPS15, EZH2, ING5, ZFHX2, SMURF2, TUBGCP5, MAF, RNF8, WNT11, TP53INP2, LIF, SCARA3, CGAS, NR1H3, GSTK1, IGF2R, TGFBR1, HMGCS2, FGG, RFC4, POU4F1, PTGS2, EML1, MAPK7, CENPE, OR2M3, ATP2B4, APP, SEC23A, BAX, SIN3A, SLC25A38, APOM, CAMSAP1, P2RX3, TMX4, SEMA6C, FIGNL2, SPMIP6, PSMD14, ANXA1, ZMYND8, TSPAN8, AFF4, CSF1, CBFA2T3, PRKAA1, USP2, INPP5K, SERPINE1, CORO7, ADAR, YBX1, UBE2U, AMOTL2, CCNT2, C1QB, NDUFS2, NCKAP5L, CIMAP2, IKBKE, TATDN2, BCL11A, PCYOX1L, JMJD6, TAF7L
Column: pone.0200003.s006.txt--Unnamed_659

Genes (228): CITED1, PSMC4, NODAL, AFP, IRF4, BID, SLC15A5, RERE, CXCL17, MICA, KLHDC3, SACK1D, LMCD1, NUBP2, CUX1, NPFFR1, TFIP11, CLPSL1, RSAD2, DNAAF19, RORB, SPINK5, C2CD4A, PUM2, KCNK5, WDFY2, LEP, CDK3, HAUS2, PRNP, RUBCN, KCNK16, ALS2, RASGRF2, MPV17L, GRIA1, USP5, SLAIN2, MARK2, CXCL5, CDC42EP2, UBE2W, FBF1, SHARPIN, HCRTR1, PHKG1, FRK, TIMP2, P2RX4, NT5M, THAP9, CREM, SREK1, ABI1, LYVE1, E2F1, ADAM22, MAP4K3, PLBD1, PYCR1, GNG12, OR6B1, H2AC6, BRDT, OR4S2, DDX11, POMK, CACNA1A, EVL, HIBADH, OR51V1, CUL9, PKP4, HEMK1, KCNE4, DBNL, TOMM40, RNF128, SLC3A1, CSF1R, UBE2QL1, WNK1, EIF4ENIF1, ARHGEF10, ALAS2, CASP3, SLAMF1, MPV17L2, DNAJC27, POR, COMMD1, KAT5, SCRT2, RAB6B, CACNA2D3, PXN, ITGA1, S100A9, ITGB1, LINGO4, FBXO5, MRPL40, SLC4A5, PTEN, BRCA2, IL3, CREB3L3, IL1B, CALR, RGS19, AP2A1, CDH2, CASP1, MGARP, GDI1, TBX20, NAP1L2, ICAM1, ATP1B2, PSPH, APOBEC3A, NUBPL, TMF1, KRTAP10-8, PAX2, MEN1, CEND1, TRIM32, KIAA1217, BAP1, NR3C1, FOXL2, SDC1, EDN3, CCL16, OR11H6, NUMB, HSD17B12, XPC, NRP2, TRMT61A, TULP3, CD80, CTNNB1, PLCG1, MYBL2, PLCE1, FIS1, TNFRSF11A, PGM2, PRKD2, MASP2, CLDN11, LTBP2, TLR8, NUDT7, PPP3CA, ST3GAL1, CHMP1A, NDC1, CTSH, DAB2IP, RPS11, TBL1X, MT3, EIF3E, IL20RB, SLC4A4, ABCG4, CLDN6, NUCB2, STK11, RNF222, WNT3A, LMAN2, RIGI, LTA, STRADA, DEFB118, NMB, BFSP2, GRIN1, LAMTOR4, BMPR1A, CHEK1, FOXA2, POMGNT2, IL17B, AGT, CDC42, PAX1, NTRK3, GRM7, SOCS4, RIPK1, VPS53, ANXA13, SLC24A1, CHST13, XCL2, CLDN7, IRF1, GNAO1, TGFA, TRAPPC6A, SMAD4, EPHA3, FGB, NARS1, BCAP31, PROM2, VPS36, OR6C70, NFKB1, IFNB1, MSH2, CCSER2, RAB11B, HTR2A, DLG3, FGF12, UBA1, GP1BA, RPS6KA2, TRIP4, PABPC4, LFNG, HMGB2
Column: pone.0200003.s006.txt--Unnamed_660

Genes (231): UPF1, REV3L, DROSHA, LGALS3, JAG1, NPM1, FZD3, AAAS, ARPC3, CELA3A, AKAP6, ZKSCAN3, RPL27, RAB21, KRTAP1-4, TOP2A, AARSD1, DUOX1, XCL1, ARTN, DERL1, RPL27A, PAX9, ABI2, SERPINB11, CSNK2A2, ATOH1, TBC1D3B, PTPN14, RPS19, FLNA, SPATA6, ATP2C2, PSMC6, AQP3, ITGA8, YBX3, TFDP1, PCSK6, BRCA2, HMGCR, ARHGEF6, ADNP, TRAPPC4, BARD1, PTGIS, HAGH, FGF8, IQGAP3, SIM2, TRIM6, HPCA, MICALL2, CDK1, NGF, CSNK1D, ZFYVE9, POLR2C, MTA2, CD6, MRTFA, ESRP2, ADAMTS15, WDR12, DRD2, ATP6V0D2, STS, NRG1, HNRNPK, RAMP2, TRPM7, SMAD6, SUSD5, PRMT5, AVP, MAPK14, YWHAB, IL37, ARRB2, CLTCL1, GATA4, RBFOX1, DLG3, SHANK3, SPIN2B, LMAN2L, NOTCH1, NKX6-1, NDUFA2, KLC2, OLA1, TNNT2, VAMP7, TNR, TTLL4, ATF4, APH1B, PAK3, SLC26A8, DENND1A, ATAT1, APOB, ZNF184, HSPA1A, KIF22, UTP14C, ASIC1, F3, E2F4, SLC25A12, KRAS, PALM, SIRT1, GALNTL6, VPS11, MAPK1, USP49, MAPK7, DNAH2, CYP27A1, MRPS31, MRPL37, UTP15, RXYLT1, OR4Q2, KLHL12, IL6ST, FGF13, PSMA6, RAP2A, STAT6, IFIH1, EP300, KDM4B, PSMB9, UNC13C, CYP4Z1, PLXDC1, ATP5PF, FNIP1, SEL1L, OR8U9, HDAC3, OR4C46, GPC4, KCNH1, GZMH, RNF151, ZMPSTE24, RXFP4, GNAI3, SCARB1, ATP13A3, GRIK2, LATS2, CCDC88C, FTCD, MAP2K2, SYT4, OR2M7, SLC24A4, CIB1, FADS2, RNF31, IPO4, HTR1D, INPP5J, CRIPTO, SYK, IL1A, NTRK1, CCR5, APOC2, PRKD1, TAF6, ATP1B1, S100A8, ADD2, CCL17, ORMDL1, ADAMTS16, CCL4, OR8S1, ERBB2, TBX3, GCK, PDGFB, ERBB4, CD2BP2, PSMA7, BMPR1A, BRAF, PTPN11, LHX3, TRAK2, SLC8A1, SOX11, CTTN, RIOK3, CD47, NFKB1, ATP6V0D1, LIN28A, KLRC4-KLRK1, FBXW11, TNFRSF18, RPL15, COL18A1, FNTA, H3-4, SLC7A5, SLC22A3, NUP98, HES5, IMPACT, RAD23B, INSR, EBF2, NSFL1C, PQBP1, ACSL1, ATP6V0A2, TNNI3, AKAP5, B4GALT1, ITPR3, CSNK1A1, GRTP1, PMM1, PPAN, PKHD1L1
Column: pone.0200003.s006.txt--Unnamed_661

Genes (226): ERBB2, CD81, OR2A42, HP1BP3, USO1, SIDT2, KAT2B, FANCB, AGRN, FGF7, EEF1A2, WWC2, RAP2B, CXCL12, EIF2AK4, IL1B, ACTA1, GNL3, KRTAP10-12, EHD1, SLC5A7, MBD3, CDC73, NCBP2, JAK2, ITPKC, MT3, CSF1R, TONSL, GPLD1, MYC, NSDHL, NRG1, NPAS2, SPART, ATP2C1, NEURL3, CLPSL1, DCUN1D4, DNAAF11, STAT1, IMPACT, CTNNB1, CCN1, RIN1, PSG5, CNTNAP1, PLAUR, ROCK2, RND2, ABAT, HARS1, RACGAP1, MED12, DPM2, LGI4, SQSTM1, ATP6V1F, IMP4, BRCA1, RAB31, CDC42, HSD17B8, SGSM3, LCE3D, SEMA3B, CCNE2, OR2J3, TP63, DEFB130A, SLC25A37, B9D2, PSMC5, RTN4RL1, RAB8A, CARM1, OCRL, RAD51D, HAS3, EFHD1, SERPINA9, FCGR2A, UGGT2, NGF, LIMCH1, RPL22, GAL3ST1, CTSB, ROCK1, REST, OR1L8, PCP4, STING1, ELK1, AMPD2, ATP8B2, TIMP1, TULP3, EPHA1, PRKN, EPB41L5, FGF10, CPPED1, RELA, MMRN2, SLC27A4, ENG, ARL2, FEZF2, NFIB, IFNK, CXCR3, GLUD1, TAF1, VCAN, OR2L8, TTBK2, RHBDL2, PEA15, TNFAIP8, CMPK1, PYCARD, KLK3, ADAM21, SEC24B, SVOP, TERB2, VAMP8, SP1, CFAP46, FUT6, CXCL2, IFNAR1, PIP5KL1, HLA-DOB, HAMP, GCH1, AMOT, SH2D5, STIM2, VPS35, MAP2K1, FTCD, ATP5MC3, SEMA7A, SMO, C5AR2, IKZF1, CFAP20, EGFR, PTPRK, TNFRSF10B, SFI1, VAX1, NFE2L2, DXO, CACNB3, LEFTY2, TRMT112, RFLNB, GPX1, MTSS1, RPP38, NDUFA12, FGA, APOC1, HCN4, DLX5, SMAD7, H2AC19, H1-10, HSD17B1, SLC71A1, NEK2, AVPR1A, ALG10, GSK3B, MYO1C, DNAJC19, ST8SIA3, PGS1, SOS1, MUC20, DRD1, CNOT4, PNMA1, MYO18A, CTDNEP1, GTPBP10, PRKCZ, RAPGEF2, LHX3, ATL1, ENTPD8, MYOD1, EPHA8, OR1B1, NCOA2, SLITRK6, ANXA6, IFNA1, DCC, THOC1, CYP2R1, CYP4Z1, PLA2G1B, ATP6V1A, CD180, MGP, SRGAP1, CFP, KLC3, RGCC, PATZ1, LRRN2, GOLGA2, EFNA2, RPP30, SOSTDC1, SMARCD3, SYNGAP1, H4C12, MIS18A, WNT9B, CAPZB, TDRD12
Column: pone.0200003.s006.txt--Unnamed_662

Genes (233): MAP3K20, SEC23B, TLX2, SLC25A36, FAF2, COLEC12, NDE1, CTHRC1, SMO, CD200, ZFAND6, UNC13C, KIF26A, IKBKE, FLNA, NRL, GJA1, SUGT1, SMURF1, ITGB1BP1, FLI1, SH3RF1, MELK, DENND4C, NUP50, CDK5, SYNE2, ASH2L, PIGV, CACNA1B, IL15, MYBPC3, AP3S2, PARK7, NUDT19, HLA-DPB1, COL18A1, CHIA, PVR, ARL3, PPT1, MAGOHB, ANXA2, ZFP91, CLCN7, KCNF1, EIF5B, MRPS6, PLXNB3, IGF1R, OR4B1, RAI2, IL36RN, CLCN6, RTN4RL2, KIF4A, TRAPPC5, DHFR2, DGCR2, RAB27B, RAF1, ATRX, DRD3, AAAS, IL1B, PIK3C3, TMEM33, SLC6A17, HTR2B, CSDE1, MRPS11, MECOM, RBFOX2, G6PC1, ABL1, CATSPER4, MAD2L2, TRPV6, GMCL2, LEPROT, IVD, ATP5F1E, UBIAD1, ZBTB17, USP24, RTEL1, BMP7, ZNF727, ATXN2, HIPK2, PPP1R1B, WDR77, SLC8B1, LOX, RSF1, ATG4D, PSMC4, YES1, GTF2F2, AFG3L2, VEGFC, FLRT1, STT3A, PRMT3, TRPM4, PARP9, PCBD1, ATPAF2, CECR2, JAK1, IL12B, HOXB5, GSTP1, ANKRD1, H2AZ1, MUC1, SIGMAR1, SIPA1, CPT1C, RRP8, PAQR7, LBP, ALCAM, SOCS7, RAMP3, HMGN1, HEYL, SEC63, TEK, APP, KDM1A, CDKN1B, CAPN3, ITGB2, DTX2, MAP3K5, MAP2K2, CFH, LRRTM3, PRKN, KRT19, LRP4, ADRA2A, MCM6, HIPK4, POLB, APLN, LAMTOR3, OR2J2, LRTM2, POLR2I, EYA1, NUP210, SRC, SMARCD3, MINK1, MT3, PCYOX1L, C5AR1, SERPINF2, CALU, VAX1, PTPRO, ZNF655, FOXI1, PRDX3, PTK2B, CTBS, NAP1L4, DYNLL1, PIK3R6, SHC1, GABARAP, JAK2, STRAP, WNT7A, OR52I2, SIX1, BMP2, NPFFR1, BGLAP, MLF2, STK4, ALOX15, CUBN, NUCLEOLIN, ZNF503, PSEN2, ZNF326, PRKD2, TRIM63, EPHA7, LMAN1, THRA, SYNCRIP, YKT6, COPS3, SLCO1B3, PLCB1, LAX1, AKAP6, VIPR2, MYL4, DUSP6, SGK1, APOBEC3G, NEUROG1, IL10RB, SLF2, ACSS1, NPS, NAA35, ELOVL3, PSMA4, CBX2, EEF2, PKD1L3, TGFB1, PCBP2, UBC, DDX4, DNM2, CAV2, ZMIZ2, ADGRF5, ETV4, GNPTG, SEMA4D, NOLC1, PAIP2, DNAAF1, WNT3A, DNAJC27
Column: pone.0200003.s006.txt--Unnamed_663

Genes (231): ATG14, POLQ, SLC30A1, NKX6-2, PRKAR1B, SCO1, ELP1, GPHRA, FCRLB, PENK, GNL3, MAD2L1, ITGAL, DCTN1, POLE3, KRT81, CDC42BPB, GORASP1, MCM8, IFNL1, DNAJC10, KLHL38, SIRT1, ATXN10, DNMT3B, SLC25A3, GRHL1, CXCR5, ACTG1, GPM6B, GRAMD4, SLC4A5, ADAMTSL5, GALR3, APEX1, UNC13B, OTOG, USH1C, PLOD2, PSMA4, HHEX, BCL2A1, CPNE1, PGK1, CCL7, FERMT2, AQP1, EIF2B4, SH2D2A, OR12D2, SPACA7, LRPPRC, ADGRB3, IQCF1, JRKL, CSNK1E, TPR, RP1, ARPC5, ETFA, CAT, SARS2, NELFE, ZNF335, PKM, IL22, STEAP4, CEP63, PPCS, SLC41A2, BTG2, SYT6, U2AF1, CREBL2, IGFBP1, WNK3, PDC, OR13C4, TNFRSF11A, HEYL, ZC3H12A, EPRS1, GTPBP10, WIPI1, TOMM20, PIGX, HTN3, ARR3, EDA2R, LAMA5, APP, CHMP4C, RGS3, FGF7, TBC1D2B, PTGES3, SLC6A8, KLRC1, LNX1, HMGB2, PGAM2, LSM14B, DEFA1B, TNP1, TBC1D20, BMP2K, KCNJ8, YIF1A, CHEK2, FOXC1, SLC16A11, LCMT1, CDC16, ULK2, NSMCE2, NCOA6, RRAS, CLCN3, TSNAX, SIRT2, SLC28A1, EGF, PARP1, SETD3, NEU2, SYP, SLC7A9, BAG4, AMFR, GUCY2C, FAM111A, MACF1, OGDH, PLA2G15, CXCL14, NTN4, SEH1L, IQGAP1, ACTR3C, CYP4F2, DAO, LTB4R2, CCL24, IGFBP4, PAF1, ATF7, CADM3, LMTK3, SORL1, B4GALT1, LMTK1, RNF14, CHMP3, HMGN3, SERPINB12, MTOR, PTPN1, PTAR1, POU5F1, GLRA1, OR4K17, CDK11B, EFTUD2, HAO1, ADRA2B, DCP1A, PCDHA6, TRIAP1, SLC8A3, EIF2AK3, CRHR2, GRHL2, IGF2R, ADAMTS13, CDC123, CUL5, MAPK8IP2, FN1, EBF1, LIMS2, UBXN2B, USP44, MSGN1, ACHE, FUT7, ACADS, PKD2L1, POLR2K, RAB3D, LCE1D, FABP1, CYP2W1, CEP44, HMBS, MSN, RGS4, IFNA4, SEMA6A, ANXA3, ELP3, OR2C3, PRKACB, ROCK1, HAUS7, AMPD1, SLURP1, RPS23, HRG, IL10RB, LRP5, SNTA1, ZNF195, BICD2, CAD, GAS2L1, ERBB3, KRT16, PRODH, LPP, CLCN7, PLXNA3, VIPR2, PAX2, PAFAH2, FOXL2, GHSR, DHCR24, SIPA1L1, FUT1, GRIN3B, CENPM
Column: pone.0200003.s006.txt--Unnamed_664

Genes (225): ATP5F1B, PML, OPN1LW, SMPD2, CYP2R1, SNAPC2, SRRT, DOCK2, OAZ3, WNT2, PARD3, SCUBE1, CASP3, TRIM10, KCNE2, NAGA, KHDRBS1, BARX1, PRKAG1, FBXO25, RASL11B, DICER1, SLC38A6, NDUFS6, ATP6V1C1, RFLNA, PELP1, GDF7, CLPX, PRDX5, EN2, CCDC116, PPEF2, TWIST1, STARD9, OR2T29, ALDH4A1, KCNK18, CBLL2, BAX, SRF, EIF4G1, PRDM2, NLRP6, C2CD3, CAVIN2, KCNIP1, RASSF2, CD163L1, NOX5, NIPA2, CRHBP, GJA1, TBXT, TCF4, APEX1, HRAS, KMO, APOBEC3D, GSTO1, KLRC4-KLRK1, ZNF304, PGGT1B, APH1A, IGLL1, FOXJ1, SOX17, TIGAR, UBC, PTEN, PPP2R1A, TIMP1, AVIL, ESRRG, SALL1, MRPL54, NCK2, TRIM24, CCL28, KRT36, PIK3R2, SLC30A7, PDGFRB, MYH7, CD300LG, PTK2, TLK1, REC8, FLT4, CAMK2A, HCN2, UBE2Q1, CA6, SUPT5H, CARD14, DIAPH2, CRHR2, KCNH4, CLDN5, TMC1, RHBDL2, SHMT2, ADORA1, CCNK, C19orf12, OR2T7, S100A9, SLC35A4, H4C11, KLK7, GOLGA5, BDKRB1, JAK3, TSPY2, SLC39A14, SFRP2, APP, OR52B4, CD19, MAP4K1, MSTN, SH3GLB1, ASTN1, RGS18, NHLRC1, RAB43, IL36G, TTLL3, SPICE1, CCN2, PRKCI, TRIM9, MAPK3, NLRP12, IGFBP1, STX4, IZUMO1R, DERA, PTPRK, GCNT4, ALOX5AP, LRP4, SBNO2, KCTD8, IFT88, JAK1, NKRF, CFAP221, EDNRB, HDAC7, SMAD3, CCL24, PPP1R15B, MCM7, AGTR1, CTR9, CPA6, APOBEC3F, VNN1, RPL7, DSTYK, BLOC1S6, SPTBN5, DISC1, EPHA4, B4GALT1, LTB4R2, IL5, BPY2B, SYTL3, PYDC1, MAVS, NSUN2, CAMK2D, VAV3, NPNT, WEE2, DCAF1, BTC, RAB11A, GPR149, GATA2, STK40, HPRT1, OR8B2, DNAJC7, EIF2S1, HTR2A, CEP19, NSF, SUPT6H, ZNF205, KPNA6, AAK1, EZR, CCL7, UBE2V2, NTS, MVB12A, CXADR, WNT7A, AHCYL1, EPB41L5, ACKR1, HOOK3, MRPL46, RIPK3, NR2F1, PLK2, MYO3A, ELF4, GALR1, ARNT2, SENP5, NELL2, DNAJA3, RPL35, SFRP1, RAB41, NDUFAB1, PRMT5, HADHB, PSMB9, TACSTD2, KRAS
Column: pone.0200003.s006.txt--Unnamed_665

Genes (223): POLB, GFRA3, FOXG1, IL22RA2, SNCA, PLCG1, CIAPIN1, GOPC, UACA, PRODH, SLC25A41, TAF9, CLU, RNF13, PRKAR2A, SERPINE1, ANAPC2, FYN, DAB2IP, CNGA1, ALOX15B, INCENP, LIAT1, GLI1, BBS4, OR10A6, ATRAID, MCCC2, ADAM9, CCN2, PJVK, RAP2A, HOXD9, HAPLN1, LRG1, ARHGAP4, ARID4B, PRKCI, HAS2, VCP, P2RY4, ATP2B2, AICDA, IDO2, CSF1R, ELOVL1, THRA, SNIP1, CHKA, RASGEF1B, DTL, RPL38, AP2A1, ADRA2B, RBL1, RPS18, SNX9, GAL3ST1, SLC17A7, SOCS2, PSMA4, VARS2, PSMD1, GDI1, CDK19, MAP4, DYDC1, RPS6KA4, KIF3B, UBXN8, CPEB1, H2BC12L, GLI3, PAX8, OSM, AIF1, FCN1, TBX20, GNAI1, HNRNPA1, EFNB1, SMAD7, MORF4L1, COL5A1, PYHIN1, CTHRC1, FKBP1B, ACOXL, SMAD2, IL17A, NDUFS3, CPT1B, ZNF675, MUL1, JPH2, EFNA3, PTGDR2, LTF, RCOR1, NDC80, POLH, AUNIP, OR2S2, ITSN1, RPS5, CLIC4, MTHFS, GRHPR, IQCF1, TFAP4, MTMR2, SRSF6, OR5L1, TAOK2, MRPS17, EPHA7, DMAP1, ZNF703, SYCP3, GRK3, STX3, HEATR6, ANGPT4, NRG3, PDE1B, GPS2, SEMA6A, BOP1, GSTZ1, SNX6, FGF4, GUCA1C, LEF1, BCAP31, PCID2, ATL1, BAX, NOTCH1, ACVR2B, MAFG, FGF18, PSMD5, TRPM6, TREM2, MAP3K20, KLRC4-KLRK1, ABRAXAS2, TUB, GALNT11, ATP6V1A, TRIM24, FGF13, KNG1, SLC9A1, SDC4, PPARG, TAS2R30, MAFA, GIT2, PRPS1L1, TLR3, ANXA5, PPP1R1A, GABRA2, DMD, NCMAP, PHACTR1, FIG4, KCNA7, LRRC66, P2RY8, HASPIN, NCKAP1, IFT81, POLR3G, TPD52, BIRC3, SQSTM1, BMP2, CEP68, INO80, FEZ1, IL12A, ANGPT1, NDUFB9, POLR2B, NOTCH3, PDCD6IP, LPCAT3, RUNDC1, ALDH1A1, RPL27, PSMB5, CMTM3, BIRC5, HMGB2, ACTR3B, MYO16, GDF5, TDRD9, CINP, TUBG1, ZDHHC7, OMP, COL12A1, EID1, RAB34, TPCN2, GLIPR2, COQ6, VTN, IRX1, ZEB2, IL12RB1, RAD9A, SLC16A8, PPP1R1B, SLC19A1, OMA1, LIPC, H3C13, YWHAQ, EGF
Column: pone.0200003.s006.txt--Unnamed_666

Paper: PMC6049916 (part 116 of 145)
